Gene lists read by software from the paper's tables and supplementary files (Rummagene). Names were converted to human gene symbols, whatever the organism studied; row order is not kept.

Genes (1165): IGF2, GHR, SLC17A2, ANGPTL3, CLCN3, RAB5A, DDC, CPEB4, PTPRK, DLG1, ARHGAP19, UBR5, APAF1, ARHGEF25, PDE1B, THBD, BNIP3, KDELR3, C1QTNF12, PPIA, PTPRD, RNF4, PAQR3, CPA4, WNT5A, P4HA1, TCIRG1, NRP1, ALDH18A1, INHBB, FOXP2, ARSL, PRKAA2, SPDYA, MXD4, GNA11, FOXH1, MAD2L1, NEFM, HDDC3, CD40LG, PARL, KCTD6, ATP1A1, PDZD11, S1PR2, PRIM2, CREB3, HOMER1, NIPAL3, RRAGA, OR4K3, RNASE9, LIFR, NCK1, SETD6, TLX2, CD81, ALB, IRAK2, BUB1, CHRAC1, SYK, WNT7A, ARHGEF15, TRAF2, RARG, SHC1, ALDOB, PLA2G3, ITGAV, CLU, NAA50, SLIRP, HNF4G, PHETA2, PPP2CB, PRKCI, IFT172, ABL1, CCL5, RPS8, CALR, SPRY1, MDFIC, PPFIA4, TOR1B, IGFBP1, ARL2, PPP2R1A, PRKDC, COL8A1, ANO3, KLRK1, SERPINA12, DLG3, PNPLA6, RASAL2, RPUSD4, PHGDH, BCL2L12, TRADD, ADAD2, RAC3, ITGB3BP, NPTN, P2RX1, GNG8, PKN1, OPN1MW2, ALDH3A1, UBR4, KCNK12, EFNA4, ERBB3, ARHGEF3, KITLG, HAGH, FOXRED2, SNRPB, RAB2A, ZC3HAV1, ACVR2B, ITPKC, RAET1L, RABGAP1, PSMD13, TRPM2, CLOCK, ARL13B, PSME2, KIN, PID1, ATF7, SLC45A2, CACNG6, PPP1R9A, LEP, FABP7, TMEM17, RTN4, SIX5, RUBCN, RACGAP1, TBC1D17, CD36, DBF4B, DCXR, ARFIP2, OTUD1, MAGEA3, ST3GAL4, RIMS1, RET, SMO, AURKA, RAD51B, GEMIN6, TRMT44, SYF2, STX5, RNF144B, FBLIM1, KRTAP10-5, TMED9, CDC6, CASP5, SMAD7, ATP2A2, NCOA6, FCER1G, MX2, PARK7, NOL8, HDAC4, DMD, SIGIRR, STRN, CYP26C1, HOXA3, S100A8, PKHD1, FSTL3, KEAP1, ARL6IP5, MSH2, TAF12, CPEB1, PEX13, PPA2, PCGF2, SPACA3, SLBP, TNFSF4, INSR, CEP72, PNPLA7, CHAD, DICER1, FAT4, KCNB1, HSPA1L, CFC1, PORCN, MEN1, NR1H2, CRHR1, RPS16, PPP1R14A, FXN, MAML1, PROK2, CDK2, ACACB, CXCR4, IFNA8, FBF1, NUP58, GMFB, CTSK, IMPDH2, SPRED1, TMPRSS4, KAT8, ABCG2, HIVEP3, GOLGA4, NUP210L, NUP133, ASPH, SFRP5, CABP4, OSBPL7, ANGPT2, ITIH5, MAP2K3, SRSF2, PCSK9, STX1B, BGLAP, TBX20, TLR9, SOX4, ITPR2, FGFR2, CNTNAP1, RB1, FN1, RNF14, TNFSF14, NCAM1, FOXF1, RPS3, OLIG2, TNF, FKBP1B, EIF2AK2, XBP1, COL2A1, TAF5, ITGA8, E2F1, EDIL3, SEMA5B, GNL3L, KATNA1, EREG, RPS28, ADH5, RNF128, RAP1A, LGALS9, AKT3, SASH3, OLFM3, NECTIN1, DYNC1I1, HSPH1, ZNF703, CNOT6, DPP9, HDAC9, EIF5, PSMD3, ZIC2, FGF19, MEGF8, TP53, PKD2, PHF13, RNF19B, EQTN, HCK, CUX1, PTPN22, OR51A2, ATP4B, BCL11A, SERINC5, SHMT2, ARHGAP27, DGAT1, PHF19, INHBA, ZNF304, GRID2, TFDP1, MEGF10, PSMB8, LMNA, CKMT1B, DNAJA1, PRKN, TLR6, COL9A2, PDGFD, SYCP2, IL10, TGFB2, MSX2, RRAGB, CAMK2B, GLRA1, EVL, RPS24, FAF2, CAMK2D, PFKFB3, VARS1, CCND3, NMNAT2, NTN1, CLSTN1, ANAPC2, NAA16, PAWR, SMCHD1, GRIN2A, BCL6, GLP1R, UVRAG, RAP1GAP, TRPM8, CRABP1, SRP54, SIX4, ATP5MG, ALDH1A3, ADCY1, SH3D19, VGF, GABRA4, NHERF1, PLCB3, DNM1, RALA, MAPK14, UBA5, C2CD2L, SPRED2, CEP70, CX3CR1, EDAR, EPHA6, CAV1, TCF7L2, XPO1, CDH2, RAET1G, SRCIN1, FIG4, HIPK4, NEXN, MAP4K1, ADRB2, ARRB2, PINK1, MED12, UGP2, SMAD1, SKIC2, SNAP29, PIK3C2B, RIPK2, GH1, PGP, WNK4, SRC, GNAS, PARVA, LLGL1, PSEN1, NR2C2AP, DPM3, CTSV, BAK1, UQCRC1, HSPA2, CCDC77, DGCR8, SIRT1, PGM5, CD55, OTX1, GSTM2, PSMB9, PPP1R9B, PKLR, MYH10, SPHK1, AGRP, SLIT2, AEBP1, TNFRSF12A, UNC5D, NEFL, LPAR3, ADORA3, MED7, TBCE, RAB3A, GHRHR, ERRFI1, SERPINE1, PPM1A, SLC17A8, MICU2, SIRT4, SYT4, MSTN, FABP4, PYDC1, CNTF, TGFB1, CXCL12, SYNJ2BP, RPL28, WIPI2, PAX7, SALL1, H3-3B, NUP155, CPSF3, JAK2, CADM4, SRSF1, TIMP3, PDCD1, RANBP2, H4C14, NCOR1, RPL36, CTSS, H1-1, IFNK, GAMT, IFNLR1, KLF4, B3GALT4, GPR55, HIP1, CTDSPL2, HLA-A, CARNS1, PCBD1, ERCC4, RAC1, MNS1, HERC2, KLK13, REN, PMEPA1, PEX1, CD74, TWF2, HTR1B, MED21, DDX20, BAHCC1, RAD51AP1, NPY2R, SOX11, PPL, RCC1, CCR1, SUPT6H, MAFA, NDUFB10, MCTS1, MYOCD, CELF1, ASRGL1, PDX1, STARD7, UBE2D2, SLC7A11, FGFR4, PRKD1, SYTL4, MAPRE1, NR1D1, POLE, NRIP1, PUM1, BARX1, ZNF207, RAB27A, RPL10A, NPS, MIF, MTA1, CDC23, LCT, MECP2, SDC1, CNTNAP2, GDF5, SLCO1A2, LACRT, CD300A, SEC22C, NTRK2, PF4, DDIAS, SFI1, USP5, SCUBE1, CEP295, SOX10, PSMB5, FYTTD1, PRKCH, NFE2, IMPACT, ARHGAP10, ANO8, RAB17, ABCG1, SNX5, CTDSPL, CLN8, SLC18A3, GNGT2, PARP1, ENO3, H3-3A, GUCA1A, AHCTF1, EDA, LCMT1, SLC26A6, RBMS3, IGFBP6, ADM, TMEM237, CLIC4, PLA2G1B, ORAI3, NTRK3, SLC9A3, SKAP1, DNMT3B, TOX3, MED16, KPNA1, LEPR, ACADVL, MCM5, CELSR2, LTA4H, RNF40, CYP2C19, SFN, FKBP1A, FOXP1, JPH4, DEPDC1, KIR3DS1, GABBR1, FAH, NFIC, NCOA3, PIK3CB, EZH2, SCN7A, ARL8B, IGF1, BABAM1, GOSR2, TRAF7, DAG1, MYH11, TBK1, ADH4, CAMK2A, PEX10, BMP6, INPP5J, CASP8, ASIC5, UBE2C, SLC1A6, LRP2, H4C8, RPS25, TBX1, PF4V1, NKX2-3, PRMT7, NOX4, BMP1, CCR2, TXK, ATP5F1D, CNTN2, STRAP, HSPA9, SOX1, KDR, GALC, PLCB4, OR1N1, USP46, ASPM, FOXN1, FZD6, VAMP8, ABAT, H4C5, AMACR, PLN, LIPE, PZP, CEP290, CEBPA, AQP2, WRNIP1, PLXNA2, NFKBIA, NGFR, IL12A, RPA2, ASAH2, CHST3, GJC1, OR51Q1, GFM2, MYO7A, HMGA2, NEK10, ELOVL7, GGT1, GPIHBP1, OR1D5, ADAM9, ETV4, FYN, CD40, IGL, TK1, CDH5, UNC13B, CIART, MRPS23, NPR1, PDLIM5, OPTN, ANP32B, FRG1, PGLYRP2, ATP1B1, NR4A3, EGR2, RPS27A, EDN1, BCL2, LIPC, MKKS, PKIA, NDUFS3, AP2A2, CCL2, H2BC5, NRXN1, PHF5A, SWAP70, RAB6A, PSMB1, PTK6, CYP7A1, CLEC4F, SMYD3, HAP1, NDUFB9, ACBD5, RNF41, DNAL4, UNC45B, EIF2AK3, GDF15, SEC14L2, SOX9, ASIC2, MPC2, UGT3A2, NLE1, ARAP2, RBMX2, BUB1B, TNKS2, DAB2, SREBF1, FEV, RPS6KB1, CYFIP1, AARSD1, TNFSF10, SNRPD1, AGL, RHOD, GNG2, NUP93, NKX2-1, SLC30A8, EMP2, KCNMB1, SMAD4, HBA2, KRT23, SHARPIN, CHKB, AVPR1A, AP3M1, MAPKAP1, HFE, QRICH1, PADI4, RPS12, CYP1A1, HNRNPK, FGF10, VPS37B, TRIP12, CRH, CAMK1D, USP30, AP1AR, NUCB1, ZPBP2, CDK6, MRPL57, ZGPAT, TRPC3, SLAMF1, LHX8, FFAR4, SIRT3, SLC22A24, SOD1, HPCA, MAPK8IP3, RIGI, KDM7A, RASL11B, GLG1, BTG1, KCNJ12, CUL7, RPS27, MMP13, REST, TUBA1B, YES1, SLC35C1, TRPC4AP, ACTN4, GRM6, HYAL1, RPN2, BABAM2, C5AR1, AGO2, TEAD1, WNT6, ANXA3, MRPL42, NDUFB3, HSP90AB1, POLR2L, DGKZ, DTNBP1, CSPP1, DRD2, CCL26, HAUS8, PHOX2B, TRUB2, ACTC1, NOTCH1, PDCD10, ZAP70, MUC15, ATP5ME, GOLGA7, NCF2, RAD51, RALGAPB, LMO1, KLHL42, SLC35A3, THPO, OR10H4, S100A9, B3GALNT2, NELFA, STAR, ATP6V0D1, KAT2B, SETX, CORIN, LAMB2, OR1L1, KRT17, SLC10A5, DSTN, PPP3CC, KREMEN2, VASP, RAB3D, TMOD2, FOS, SLC1A2, NDUFS8, PLSCR1, PSMC2, ADORA1, SAMHD1, IL7R, TRIM41, ANXA1, RPL32, LRRK2, PTGER3, GFI1, ARHGEF5, IFI27, MPHOSPH10, MAD2L2, DMRTC2, FXYD3, OXTR, PTCH1, BMP10, GADD45A, MAEA, CALCA, KIF1C, RASSF2, H2BC9, DDX28, STOML2, NFKB2, TYK2, KCNIP2, CTNNA2, NPC1, COL28A1, BMP8B, MED13, NKX2-5, OSBPL1A, BMP4, ANG, PGD, TINF2, BRD1, CACNA1E, SYNJ2, GCFC2, SNX4, MESP1, TMEM175, ADAM10, SIK1, BECN1, ASB2, FZD5, UBASH3B, GAPVD1, DLX3, MED1, NFS1, OR52E5, MFN2, NUP35, TMOD3, DIS3L2, SLC2A9, CENPE, PALM, OPN1SW, OR7A5, PIGT, FGF3, NRP2, RAB8A, TNFSF18, RARA, DVL2, TNFRSF10A, PERP, GREM1, COBLL1, GRHL3, ACSM2A, C6, NOP10, FGD3, TWIST1, OPN1LW, LPAR1, TNKS, NDN, POU6F1, A1CF, GLS2, ABCA2, PAH, XPO4, IL1A, MYOD1, HES5, PNMA1, PSMC3, DFFA, JPH2, GNG4, TET3, MT2A, TIMM17B, LENG9, FTO, ZNF445, GINS1, KIF3B, FITM2, CARD14, RNF19A, TPH2, EPHX2, DEPDC7, FAS, DHH, MYC, ZNF366, IFNG, RMDN3, CACNB4, GLRA2, DYNLL1, CASP9, G3BP2, RND2, CLDN14, DUSP5, ALOX12, FOLR3, KAT2A, TMEM109, MYZAP, RPL29, MRRF, TRIOBP, RAB32, LRP8, FGF16, TAF10, KIF21A, URI1, ST6GAL1, CDC42, SLC66A1, BRCA1, AGO3, SPON2, SOCS3, VPS13C, NUDT19, SLC22A15, IRS1, CTHRC1, C5, SCEL, LTK, ARID4B, TRPM5, TRIM9, SCAMP1, BRIP1, RPL31, MB, NOG, GLI2, HERC5, PSMD4, RAMP1, TRIM67, VLDLR, COP1, ABHD6, PRKCD, CCNB1IP1, SNRPF, COL5A2, PPP2R5C, RIOK2, TERF1, OR10V1, CPAP, H2AB3, DYNC1H1, BID, RIMS4, LSM2, NSD1, PRKACB, IQCB1, PRSS12, FTCD, NEU3, UCP3, DPP4, NAPA, ITK, SCARA3, PRKAR2B, SELENOS, SV2A, STX19, MARCO, LIN7A, CARMIL3, GSC, EXTL3, PRKCE, PRKCB, CREB5, SLC3A2, CCDC22, TACR1, SESN2, IL6ST, ZDHHC13, MARVELD3, MVP, POLR1E, APOA2, TMC2, AS3MT, PKD2L2, CABLES1, RECQL5, PFKFB1, DYRK2, MSH6, GTPBP4, CNOT6L, ARFRP1, TMOD4, RASA1, AP1G1, PTK2, SYT7, CCNH, P2RX7, H3C10, CHRD, KLHL41, SURF1, RPS7, FANCL, GFRA3, HLA-E, RPL15, TBC1D16, MKS1, FREM1, TNXB, PAK3, VSIG1, CARM1, PLEKHG3, ALOX15, SHH, HTR6, RPL14, SLC9A9, WASF1, CYP19A1, CACNB2, VEGFA, NAP1L1, SCP2, ACOXL, POLR2D, VMA21, SLC13A3, AHR, RRAGC, CRY1, MAPK1, FBLN1, CTTN, PARD6A, GJD4, KDM4A, CACNA1D, RAB29, GUCY1A1, FER, CYP4F22, ZNF236, ILK, CDKN1B, PRKCQ, HDAC2, OTULIN, GALNT15, EGFR, EPDR1, UMODL1, RNF2, HTRA4, FZD3, SNAI2, SDR9C7, RPS13, UBE2J2, PCCA, ABCG5, RING1, CIB2, PSMD9, RPL13A, AKT2, YKT6, HAX1, AMPD1, GLRB, CNTFR, CAPN3, DDRGK1, IL3, UBE2N, ATP5F1B, SEMA3A, SLC43A1, TRIM24, DLL4, MTMR4, ADRB3, UQCRB, CLN3, GNRH1, PPY
Column: pone.0200003.s006.txt--Unnamed_128

Genes (1155): ALOX15B, DRD1, GALNT13, EP300, ISG20, NKX2-2, PGAP2, EXOC7, GCC2, PDCD10, SNX7, HNF1B, SQLE, TBC1D3, ERBB4, KLF3, RFFL, CACNG4, GRN, ALG12, CAV1, CENPF, UNC13D, HTR1D, SNRPG, TSC1, PROK2, LITAF, GALNT10, CDC42, SOX4, RHOA, OR52B4, C6orf89, DGKK, RYR2, CRTC2, CCNB3, PTPN3, MFSD2A, NR5A1, KLHL12, ICAM1, SNAPIN, OASL, PRICKLE1, PAFAH1B1, BMP6, MT3, EIF4A1, SLC5A1, HSP90B1, FANCC, SPN, SLIT3, CXCL13, SMC1A, GDF10, SPAG9, HEXB, DOK7, ERG, EPHB2, ATP7B, MAP3K10, CADM1, ANXA2, CPSF7, RAD51B, TCIRG1, SNX33, SYNE1, PEX3, SCAMP5, CAMK2D, NOL8, MAST1, RANGAP1, OTOF, PRKCE, RFX4, IL18R1, LDB1, PTPRS, ETV3, MAD2L1, KDM5A, ADCY2, KISS1R, POMC, NABP2, SAXO1, SYN3, ASIC1, SHMT1, CEP152, ADD2, OR5H15, NDRG1, SNRPB, SIAH1, CHRNB3, RTN4RL1, PSEN2, LAMTOR2, RRN3, SDCBP, PAWR, RECQL, NAF1, ZFX, FMOD, UNC13B, OPRK1, PPT1, ERRFI1, IL1A, DAG1, LIF, GNB1, MIS18A, CLDN9, AR, MYADM, STAR, RC3H1, CRTC1, CTNND1, TOP2A, SRSF9, SLC4A11, SPATA32, USP2, FTSJ3, PDK3, RASSF2, OR1A1, PGK1, FN1, PACSIN2, FMR1, PSMA3, LAMA5, CYLD, AK2, CDK5RAP3, EEIG1, IRS2, PSMC4, ELAPOR1, MAPK8IP2, DNAJC28, SOST, RAB3IL1, SLC17A5, HOXB9, CRYM, CD4, TRIM69, EHD2, PLEKHG5, MYOD1, ZNF675, HNRNPK, KCNG4, CHRNB1, ACR, RASA4, NKX3-1, CD36, GPD1L, IFT57, POLR1B, GLRA2, PTPN22, HPGD, GRM5, EPB41L5, SEC24A, ACSL3, PLCL2, IFNG, CD300A, PEX16, TRPS1, PAPOLB, IL17A, GRM3, DRD5, PABPC1, NEK2, NEUROG3, SLC35B2, PIF1, MSH5, FGF1, ATP6AP1, ARL2BP, DCTN3, MERTK, SYK, SLC2A8, HMGB2, ZC3H12A, CHAF1B, PTBP3, MYO7A, AMOTL1, ATP1B1, ADAM29, SOX11, KRT73, CTH, SLC7A11, DFFA, SLC25A6, TRRAP, CSNK1E, NOTCH4, IGFBP1, FOXO1, KCNE5, DNAH9, FHIT, PSMB6, FBLN1, CSNK1A1L, PAK3, DUSP22, TGFB3, SYNPO2, TET2, RABGEF1, NUP160, DFFB, BARHL2, WNT8B, DCN, KLHL28, PPY, TRIM27, MRPS23, H3-3A, IFIT1, SPAG6, FKBP15, IFT74, MIOX, MYO1G, ATP5ME, CCR5, GATA6, ILK, SECISBP2, MCM5, LHCGR, PIGS, NPRL3, KIF4A, ACSL1, RAPGEF2, EDN1, ANGPTL4, KCNJ15, NDUFS6, MAPK14, PXK, STIL, NCALD, APIP, GUCY2F, PIK3CD, PARS2, ADAMTS8, NPFFR2, SP3, TBC1D22A, ESCO2, GOSR2, HADHB, LHX1, ERN1, IFT54, HOXA2, SOX9, ZNF543, SLC18A2, SREBF1, NODAL, ZEB2, SLC17A8, SLC24A5, BIRC3, DDX19B, NRK, ATP2B4, UBE2F, C1QBP, CDKN1A, RNF4, APOD, NR2C2, CDC42EP2, NCKAP1L, NUDT18, OLFM1, PSMB2, PDGFRB, CDK1, CBFA2T3, GPS2, TNFAIP3, HMGA1, DCAF16, HES5, PRKAR2B, ANGPT1, VEGFA, CSF1R, SLC30A5, POLDIP3, MYL2, SLC25A37, UBA52, POLQ, DUSP8, CCNE1, WIZ, BIN1, NPY2R, FNIP1, NRXN2, SF3A1, PTK2B, BCL3, DCTN1, JUN, KAT2A, SLC30A8, SLC34A1, HPN, TEAD4, DNM2, ECPAS, TRIM26, MAP1B, AEBP1, AXIN1, CASQ2, CCKAR, CLSTN2, BAG4, ARHGAP8, IARS2, GIGYF2, APOE, VAMP3, LILRB2, PPP1R7, PAM, SERPINE2, ADAM15, TLN2, VEGFD, ABLIM1, IL34, AVPR1A, PKD1, KCNC3, AGT, KRT76, EPHA3, DHCR24, PLAC8, BTN3A1, IQGAP1, ARIH2, MMUT, TUBGCP5, SMAD3, PSD, SIX5, MTFMT, MARK4, CCNB2, INPP5K, B3GNT8, C5AR2, HCN3, TYW3, CD46, VAV1, EDEM3, DTX3L, HGD, ABCA12, WNT1, CFTR, TUSC3, PLCZ1, TRPC1, RPS19, HLA-G, NR6A1, CALM1, CALM2, ERO1B, PLCG1, P3H4, PCM1, SLC33A1, COL11A1, AKAP1, MSL3, CXCR2, AFG3L2, LRWD1, GSPT2, SNX8, VAV2, TAC1, HAO1, LTBP4, ADK, PLK2, SESN1, CNTNAP1, FOXE3, OPTN, TIGAR, ENDOG, GLE1, RPL35, HLA-DPA1, FSHR, SNTA1, SIAH3, TRIP4, GALNT11, ALOX12, SEMA4G, RPL37, SLC25A24, PPP3CA, TLR8, PKD1L2, FBXO4, RPS29, NDUFAF2, LGALS9, LATS1, MEN1, KIZ, COMP, SPTLC2, PXN, CD59, FLVCR1, VEGFB, UBE2D3, PIGN, STXBP4, ST8SIA4, HRH1, ADPRS, PAPPA2, EREG, EVC, FOXB1, SYNRG, BAHCC1, BMAL1, RIPK2, PPP2R5D, ACACA, CYP2C9, TAF4B, EVL, HSF1, TPP2, HLA-E, ZNF830, CEBPB, AKR1C3, CAMP, SOX17, BCL2L1, PLK4, PSME1, RAPGEF3, PSME3, RIPK3, SPC25, HTR3E, MFNG, ZW10, MED14, USP4, EEF1G, POLE2, RAB17, EFNA5, MAML1, WASF3, MYOM1, BIRC2, VIP, BANP, TMOD3, SYT15, DPF3, CACNA1A, CCT2, FGR, FOXC2, NASP, GLRA1, IDO1, ELOVL5, PIM2, SLC39A4, PTPN18, FAT2, ATP5F1B, PREX1, DISC1, PSMD4, GNAT1, NLRP6, OPRD1, ASNS, NR4A2, NR1H4, ADIPOQ, THUMPD2, DND1, CEBPE, JAG1, TMED9, PIWIL4, CFP, ABL1, TIMP1, DIS3L2, MYO9B, SLC38A3, CITED1, ABCB4, ITIH6, RAPSN, IL18, UCN, CDK15, UQCRB, UQCR10, DVL1, BGLAP, CXADR, GRID2, PIK3R5, PTGER3, FBXW7, SPTBN5, LUZP1, CIDEA, HPR, BAIAP2, KISS1, STRN3, PIK3CG, CSF3, KCNC1, GRIN2C, PBX1, MEIS3, PCSK5, PIK3CB, ZNF318, MCM6, LRRC2, SLC35B3, PTGS2, MAMLD1, OR13C3, AQP7, GNG7, ITGA3, RAD21L1, FKBP1B, IGFBP4, REST, SHANK3, EPO, MACROH2A1, AHCY, TRAF2, HS6ST3, MRPL47, NDUFB5, KRT37, DLG5, SRSF3, STAT6, ATP11C, GAPDHS, SNAI2, RAB3GAP1, CALCR, PTP4A3, CAPN10, CHRNG, FGF18, PSMB10, MYOC, GRK1, ASMT, GRIA2, UBE2I, STUB1, IFNB1, GADD45A, UGT2B4, TFAP2A, YBX3, ATG14, FGFR1, PGK2, PHC1, RPS25, PPARD, TJP2, OR7C1, CLEC4M, BLK, DUSP1, JPH2, BATF2, RAB13, ADRA1B, PTTG1IP, ADRA2A, PIK3R4, DCSTAMP, EHD4, WNT3, PDE5A, FGFR3, FAT4, BMP4, EPHA5, CHL1, SHANK1, RBM15, ERCC1, KIT, TERF1, SCG2, FUT5, CYP24A1, PSMD11, NRF1, RAB6B, TFAP4, EXTL2, NR0B2, CYP4Z1, AMPD2, WARS2, FGA, COX4I2, PRKCQ, TMEM43, TNFRSF10B, NCK2, NEUROD1, VKORC1, CHAMP1, BSND, WNT7A, CLIP1, P2RX5, APOA5, SPINT3, MAPT, RPL38, CREB5, PTPRN2, PSMD12, PFN1, PLA2G4C, ADA, RGS6, SKA3, NPBWR1, AGO4, CYP26B1, CDC37L1, POLR2B, CLCA1, NTN3, MYBPC3, IMPA2, CDH1, SLITRK1, RAB8A, AGO3, UTP3, GRIN2D, PIGU, TRIP11, MYO10, PDHB, SRSF1, RYR1, CUL4B, ABCA1, SATB1, AAAS, GRHL3, NKX3-2, NDUFS5, DYSF, F7, KCNK6, ITGA5, SLC25A12, MIEF2, NRAP, IQCF1, CTLA4, MET, SLC9A1, FCGR3B, MDM2, FOXL2, KIF17, PSMB9, UNCX, ASPH, GRB7, MAP3K20, PLOD2, SEMA3A, LEP, FGF7, SOCS3, NSF, RAF1, MTFR1, CX3CR1, PLD6, NDUFAB1, RNF2, GNAL, SACM1L, AKR1C1, AKT1, GATA2, FHOD3, SRXN1, TRIM21, MTPN, ITGB3, AKAP9, HTR2C, FBXL22, BASP1, PIAS1, SLC7A8, COX6A1, NTF3, BCHE, GRM4, CYFIP2, SHROOM2, SEMA6B, EPS8, SQSTM1, COX15, DAPK2, FFAR4, RAB8B, TRPC5, PRKCD, ZNF236, SLC44A5, MUTYH, RTEL1, RAB5A, TRPV6, MAD1L1, EIF4G3, AGXT, RAB31, PCDHGA8, SYNPO, EIF3L, ALOX12B, CCNA2, ZDHHC6, PTGDS, PSMB11, CADPS, RPL3, NF1, PIWIL2, SLC30A1, ZNF304, SUMF2, CALM3, OR56A3, USP17L2, RPS2, FRMD7, CYFIP1, RDH8, IVL, ENPP2, MAGEA2, APOA4, HLA-DQA1, WNT16, MAPK1, H2AZ1, CEP162, CLCN5, SH3BP1, HMGB3, TAF11, FOLR2, PCNA, GNRH2, H2BC12L, TGM6, IKBKG, SERINC5, AMOT, CD27, ERAP1, PPP1R15A, IDH2, SOD1, PTK2, PACS2, MAP3K4, MBIP, RUVBL1, EMP3, CPN2, MID2, MYCN, GSTT1, JMY, TAB2, GABARAPL2, NAGK, KLK13, H2AX, CRTAP, IFT43, WASF2, RXRG, TIGIT, MRPS35, ZSCAN4, IFNA6, TNIP1, RPA2, RPS27A, APOC3, PMEPA1, SLC75A1, RPL6, HAAO, SMARCAD1, TGFBR2, DDX23, RPS27, RAB1A, RPL32, RAB27A, GUCA1B, SLC39A10, RPS6KA5, RPS7, HIF1A, ID4, ELF4, SLC4A7, PBK, P2RX7, SYT11, SDHB, VANGL2, CAV3, ACP3, CCDC88A, CASP3, DGKI, TAP2, KCNMB1, MAP3K6, DAB2IP, RBP4, TNFRSF10A, SLC6A1, NLRP3, RIF1, CHGA, NFKBIA, ARHGEF7, TLR2, TSPO, CDK2, EIF3E, MYH14, FLOT1, HEBP1, SPRY1, TRAT1, PTN, UBXN11, CCL3L3, SGCB, FZD5, JAK2, AZU1, NEIL2, MATN2, RNF182, TRIB1, UPF1, DNM3, USP12, HSPA2, EPHA4, MAP3K7, NLRX1, CIB1, HBE1, PRKD2, NMRK2, RBCK1, SPTA1, KCNJ12, INS, INSRR, DOCK7, POSTN, USP30, GNAI3, BCL11B, SART1, SNX27, ULK1, MED1, RABGGTA, HYAL1, CNTN5, NTSR1, HELB, GBF1, CDH2, ANK2, F10, DPM1, PARP10, GML, NECTIN1, GPR20, RDX, PRDM2, PLK3, OR10X1, CCNB1, CD5, PDE6A, PLSCR1, ARL2, GNG5, MTSS1, CASP2, VEGFC, CHST15, NFE2L2, CHRNB4, SLC51B, SIRT4, IHH, NLRC4, TMEM192, GNPNAT1, TRIM11, KCNA2, SPPL2A, FBLN7, TRIM67, DNAJC6, OOEP, PDP2, NIPBL, CALCA, EPRS1, GPX1, HPCA, ELMO1, NHERF1, PRDX6, ONECUT1, UBL5, SLCO1B1, GATA3, CHRNA1, ROBO2, PSMC3, KCNJ16, CERS6, SDAD1, PCBD1, SFXN1, NHP2, SLC17A6, IL1B, THBS1, MRPL28, KIF14, NCOA1, MIF, ATP1A4, SEC61G, SPHK2, AKR1C2, TSEN54, POLR3C, BIRC7, LAT, UIMC1, GUCY1A1, NOX5, ZP3, GCLM, EIF3D, ME3, RAB1B, AP2B1, RELT, PPP1CB, GSK3A, RLN2, OSR2, GPD1, CNTF, LPIN1, RCVRN, TRIM32, GUK1, SHPK, CD84, YLPM1, TRAPPC2L, EPHA7, CTHRC1, PTPRO, PIAS3, HSPB1, ABCG8, SDC1, KCNV1, OGN, WNT5A, KIF3B, CDC50A, SNRPD2, ATP2B2, PLEKHF1, WFDC12, CCL5, SMAD5, IGBP1, HEY2, ABAT, ADRB2, NTMT1, CBR4, FOLR1, MAVS, ADCY6, TPM4, FGF10, FCER1G, CAPN3, PTCHD3, FXYD2, ITGAV, PCCA, PIAS4, PRDX3, DNMT3A, ACMSD, GHSR, THBD, CDKN2A, NR2F2, PPP2CA, ARF6, ATP7A, BBS4, ARV1, DNASE2B, PLCG2, KAT2B, ADNP, HFE, PMCH, PCBD2, THY1, SIRT1, TBC1D3F, FZD7, SLC5A5, NEO1, POU4F2, TMEM97, SLC50A1, SRCIN1, CRLS1, IRF8, MED6, SLC23A1, AP3D1, SIX3, HAUS4, GSTM2, CPLANE2, EFNB3, ALDH1A2, IFT122, MC4R, SLC22A11, PTPN11, CHRNA2, CHEK1, TAF9, COL4A3, CTNNB1, SLC5A12, GMPR, ADORA2B, NRP1, CREB1, PSEN1, ALOX15, CXCL8, MUC2, UNC5C
Column: pone.0200003.s006.txt--Unnamed_129

Genes (1140): CNTNAP1, RTN4, SFN, DEPDC1, TBX5, LILRB2, NR5A1, KIF4A, VEGFA, HEXA, SMC1A, HDAC4, PSMD8, CAMK2D, CCNQ, PODN, OR52I2, PLEKHA1, CCL5, H2BC11, KAT2A, YEATS4, LCK, TACR2, PSMD13, CAB39, HEY2, NDUFB5, SREBF2, COMT, BAAT, LONRF3, ITIH2, CHMP4B, TRPC6, ECM1, RPL35, SLC26A6, GPC5, UBE2D3, ERBIN, ACSL4, CAV2, SLC38A2, SEC13, PSMF1, BCL2, SLC20A2, PKD1, CLDN5, SLIT1, CD33, ARHGEF7, VIPAS39, PDGFD, HEXB, DYNC2H1, FUZ, DYNC1H1, USP22, HNF4A, PI4K2A, KEAP1, PRKAA1, NFKBIA, EZH2, CDKN2A, APAF1, CTNNB1, FAU, ADIRF, BMP7, CASP8AP2, EPB41L3, TAB1, PLB1, MEGF8, RENBP, NFE2L2, GPR17, TNF, METTL13, MYH2, BANF1, GBP1, DLC1, EFR3A, RAB1A, WAPL, XIRP2, PDE4D, DLG4, PDE5A, POP1, NPFFR2, OSBPL5, SMAD4, PSMA3, TRADD, HMG20B, PMF1, IGF2BP1, WNT5A, GREM1, MFRP, LYN, GPR52, SELENOP, SLC6A4, TRPM8, EFR3B, IFNG, PTPRJ, NCAPG, CRYGA, ADARB1, JAK1, RPS3, HTR2B, NEIL1, HLA-B, DOCK6, CRKL, MIF, MPHOSPH10, TBC1D20, BTC, TNFRSF1A, CSGALNACT1, GBX2, SLC18A2, MUL1, AKAP8L, KIF13A, OR56A3, NDFIP1, HIF1A, RLN2, CCNB1, NAE1, GNB1, UQCRC1, SCIN, ZNF830, RIPK1, CASP6, IBA57, JAK2, RACK1, SEMA5A, KIF18B, PPP2CA, USP10, SLC7A10, CNTF, CFL1, TRO, MCM7, AP3D1, SUMF2, NKX3-1, PRKCG, TXN2, LDB2, ETS1, SPINK6, SPIN1, PSEN2, CCL2, MAP4K2, TEAD3, CGAS, ADIPOQ, PLA2G1B, LAMC3, XBP1, NFKBIB, YTHDF2, SASH3, BRD4, HDAC5, EZR, NOX1, SPAG9, KCNJ8, SYNJ1, APLP1, BHLHA15, DUSP10, DCC, RRS1, CYP2A7, ITGA1, GNAI2, COX15, VPS4B, USH1G, TNK2, CLIP2, CHRNB4, TDO2, NPY1R, L2HGDH, RICTOR, NEK9, RAB3GAP1, ABR, MAD2L2, NODAL, THRB, HES3, ENPP3, EID3, GNG12, TAOK1, MRPL15, FPR1, DRD1, PDGFRB, CXCL12, EPS8L2, ASAP3, CYBA, SLC23A2, FAIM2, DDX20, BDKRB2, ATP4A, IST1, PCDHB14, HIC1, CDH19, NF1, ABCC4, DDX3X, CCT8L2, GSK3B, CLN8, PCM1, RNF5, ZNF264, TAF1, ALOX15, OR2F1, ATRX, AKAP6, RPH3A, NCOA6, CD3E, BST2, CCNH, PDPN, PLIN5, ALKBH1, MRGPRE, CRTAP, ARHGAP32, MISO1, CDH2, SLC45A2, RYR2, BMPR2, IRX3, MTHFD2, IFNA16, FGF10, DSN1, NDUFC2-KCTD14, RAB11FIP1, HTR3E, SLC30A4, BMPER, CHSY3, SEC31A, NEFL, SALL1, NUP85, INVS, ADRA2A, CASP2, COL1A1, MYH10, CHMP6, ADRA2B, TARBP2, ARHGAP21, PSMB3, UGT2B7, DEFA3, RXRA, EFNB3, CGREF1, HOPX, DPH6, POC5, NPR1, H3-3A, SLC39A6, PPM1B, PTPRT, SLC9A8, MRPL3, RAD50, BDKRB1, FLCN, BMPR1B, COL1A2, CYP4A11, CYP2C8, MTA1, SMG6, CLCN2, GATA1, CD74, RPL3L, BCL2L11, CHRNA3, JHY, RHOJ, SYNM, MYB, PSMB10, ITGA9, OPRM1, BPY2C, IFI16, APBB1IP, EXOSC6, RILP, PPP2R1A, MOCOS, ATP2B3, IDH3A, DVL1, FANCL, UBE2D1, PKIA, SH2D4A, PLD6, UGT1A8, ATP6AP1, STK38, FGF20, MSR1, MAPK14, TUBGCP5, AGTR2, OPRD1, PTPN2, SHC2, MAGEL2, PLXNB3, GRM2, PRMT5, ATG4B, POPDC1, DEAF1, POLD1, NCOA1, PATL2, SCN2A, DDR1, PTPRZ1, ASCL2, KITLG, FOXA1, IL7, USF1, NTF4, KDR, NUTF2, ZC3H8, LSS, PRNP, GLRA1, DPYD, FOSB, TAC1, KCNV2, NLGN4X, HSPD1, TAF1B, FGFR3, CYB5R3, BMX, DLG1, SLC16A12, TC2N, PDGFB, SERINC2, HM13, PTP4A3, PIDD1, PTGER1, CITED2, ERBB3, TMED10, APOBEC3G, CHRM5, VCP, LOXHD1, HAL, PABIR2, TOMM7, TLR4, IRAK1, MRPS14, ST6GALNAC4, SLC12A2, PARK7, HGS, PTGES, LZTS2, CHPT1, SLCO1B1, NDEL1, BPGM, IL17REL, LONP1, MYCN, KDSR, STX1A, NEK2, SEC63, KNTC1, FCER2, DTNBP1, RAMP3, BTLA, EPCAM, APOA2, PFKFB2, PIK3CG, VGF, LRRC4C, PRRX1, SOX2, FBH1, ESR1, D2HGDH, H2AC13, NLRP6, TNFAIP3, NXF1, PPIA, CRIPTO3, RPS27A, SOX18, RASSF2, ZC3HAV1, RPS19, IL4R, SF3B3, MAP2K5, TUBA1C, TIGAR, OR14L1, CARMIL1, UBA7, ICMT, RPS5, RAD23B, ATP2B1, CNBP, PTPRO, TIRAP, MFF, IFNB1, FOXC1, HTR1E, CAPN5, HACD4, CANX, BLOC1S4, HACE1, GRHL3, RUNX2, KIF23, SH3GLB1, COL7A1, HERPUD1, ADCY4, CHID1, AMBP, IRS2, RBBP7, NCOA2, H4C2, WNT1, NR4A3, PDE7B, SPRR4, MAPK12, ANK2, ISL2, PHACTR4, PRPF19, TBC1D13, COLEC12, GRIK5, C8orf44-SGK3, LIF, CCNB3, ATIC, NINL, NF2, COX10, RPS28, TOP2A, CRHR1, ADAMTS7, FAM170B, BHLHE40, C1QB, TRAF6, CLTC, C5, TH, USP44, HOXA2, KIT, SPIDR, SUPT5H, TAF12, PRKCE, KDM2A, ACTB, ADGRD1, RAF1, ATP2A2, NDUFS2, ALK, MRPS22, LDB1, CTTN, UGP2, KLHL20, CTF1, PI4K2B, MSH2, WWOX, ATP6V1D, PIAS4, CDY1B, GNRHR, VPS72, HLA-A, PRKCA, MED4, SLC44A5, PIGA, GLRA2, CGGBP1, GNAQ, MYOF, CRACR2A, CNOT11, APOE, PIWIL2, LGALS9, BTRC, SLC30A1, HTR6, CCT7, RHOD, DENND1A, SPP1, SLC25A12, OR8D1, PHOX2B, GABBR1, E2F1, GUCY2C, WNK4, PSMD14, SEC23B, FGF2, MEF2C, TGFB1, PRPF4, CDH4, NLGN2, KCNIP4, UNC5D, SPINK13, FOXA2, MPI, HYAL2, SCN4A, HDAC3, PGM1, TBK1, RRN3, PSMD4, TENM1, STX4, MECP2, BCL2L2, CALCOCO2, MAP3K14, NXF2B, TNP2, RYR1, CD80, TRIM34, TCF21, BCL3, GCLM, ELANE, PLCG1, HIPK2, EMD, TPCN2, FAN1, SLC16A8, MRTO4, ACACB, TOMM22, PPEF2, ATP6V0D1, CERS2, AGL, CDKN2D, CSNK1E, IL2, CNGA1, SIRT6, SAXO1, IL10, KDELR3, WNT10B, C3, SLC9A3, OR5F1, RELA, IFRD1, RETREG3, CASP3, ALX1, SLC25A36, UBE2V1, GPI, CLDN23, EXPH5, IVD, NME9, KNL1, POLR3G, HLA-DRB3, PIGW, INCENP, SLITRK6, PHKG1, CRP, SHH, KDM6A, LVRN, ERRFI1, AGPAT4, NR2E1, INHBC, EYA1, RNF144A, DPY19L2, MIP, VPS36, MSN, IL33, TMEM9, TAP1, KCNE2, OR10R2, RPL19, CYP2C9, GJC1, GDF15, ANXA1, PLS1, NFASC, PAX2, VEGFB, HEYL, TRIB2, ESD, MUC20, SPO11, CAMK1, CRMP1, SERPINA5, BPIFB2, WRAP53, CALM2, CEMIP, MYLK, PPIL2, RPL23, CDC5L, H2BC21, DCAF5, SLC38A1, NFKB1, EDEM1, HLA-DPB1, ATP1B4, TAB2, ACAP1, GUCY2F, NCKIPSD, BIRC5, PRELP, RTP1, MASTL, IL4, PRKCQ, MDH2, FAM76B, RBM8A, IFNA2, GALNTL5, MTF2, ATP8A2, SLC24A5, PSD2, GSS, M6PR, OSBPL7, CIB1, RPL29, DNAAF1, ATP5MC2, STIL, CDK1, PAFAH1B3, MAD2L1, DNM2, INHA, ARHGAP20, TRPV1, ASPM, DDX47, CREBBP, NDUFS3, KIF11, FOXC2, DAXX, GPER1, ANG, FADS1, HYOU1, CLN3, DEFB4A, NTRK3, EPHA4, APC2, ADAM8, CA7, VCL, CSTF3, ANAPC13, GLRB, DPYSL3, DPH3, ATP5PD, EDEM3, GDNF, ASCL4, STAT1, CEBPB, NPAS4, RAP1GAP2, TPR, MT1G, DKC1, VCX, HMGCL, TGFB3, MITF, PANX1, AGPAT3, CCNE1, RPS27L, H3C15, FBXO22, CD40, INSR, BCL2L1, SOX11, NADK2, HNRNPA0, BBS4, RHAG, BECN2, PSMD1, GABRA1, JAK3, INPP5K, GNPTG, NKX3-2, CSNK1D, UGT1A1, RPS6, SUGT1, PIK3C2A, SLC34A1, TBR1, SIGLEC16, NEURL1, KIF3B, IDH2, KLF4, EXO5, TNFSF14, MALT1, MKRN1, SNCA, CACNA1I, FGF3, PIP4K2C, CLDN4, EHD1, ARHGEF15, SIX2, NCK1, MRPL58, VAPA, PPARGC1A, CD160, TSPAN8, SERPINE1, SSNA1, PSME1, TERF2, SEMA4F, NOTCH1, H4C15, EME1, MET, VASP, MDM4, RASGRF1, RNF175, CCT5, SCUBE1, CDH13, FOS, AKT1, STOML2, PDLIM5, ACE, LRRK2, TRPC7, IL12B, CDC25B, SMYD2, H3C4, RIT1, ARHGDIB, COL2A1, SLC23A1, ADAM21, RPS14, CACNA1A, STK33, SKOR1, CHMP2B, KCNC2, GYG2, AHSG, USP8, ERAP2, WNT3A, UCN, SLC6A16, VPS37C, APOA4, PTK2, UQCRH, OGDH, TSPEAR, TBX1, TIE1, TIMP3, GNG7, STARD13, ARHGAP4, PTGER3, GNG2, MARS2, HAUS4, WNT4, ID2, TNRC6C, USP15, DGKD, C3AR1, PIGO, JUNB, CEP162, PYDC2, PTEN, RYK, PALLD, RPS6KA5, BCCIP, RFX4, CYSLTR2, DDX54, NDUFB8, SLC38A3, ADGRG1, ARGLU1, MARK2, DNM1, ARRB1, KDELR2, BCL6, EBF2, BBS9, GAMT, TRPM7, TIMELESS, MAN2A2, DNMT3B, NDUFA5, KCNJ11, MSL1, EIF4E, KCNH2, NCALD, PPBP, NDE1, WDTC1, EDAR, HAVCR2, CDK5RAP1, CUL4A, TAF5, ENPP1, FLRT3, ECE1, F2R, HERC5, CSNK1A1, HRAS, PKIB, NACA, OGT, BMP6, SMAD6, GDI1, HYAL1, IL2RA, HNF4G, DENND4C, CCL17, SHOX2, POT1, FUNDC1, CAMK2B, RHOC, MRPL44, SUMO1, SSRP1, TIPARP, PIK3R2, DKK1, LDLRAP1, RAB35, CAMK2A, C4A, ERI2, PSMD5, ACTR8, OR51S1, PIK3CB, GPX1, ANGPT1, HMGCR, H4C13, EGR2, WNT7B, CPLX1, SYK, E2F4, PSMC1, RIPK3, CRH, PREX1, SMURF2, NAT1, FGF6, PADI2, SNX9, INPP5D, GNG8, AIM2, ARF6, MTUS2, GRIN2C, SEC24D, PML, FARP1, CEND1, KCNJ1, SGMS1, MEIS2, DLX4, ENG, EGR1, SNAPIN, PSMD6, CYP21A2, HEG1, SIRT7, ASF1A, CLIP3, AR, LRCH1, TMOD4, GLIS1, SOCS7, FGF8, IGF1, CXCR3, G3BP2, CLCNKB, JAG2, PCYT1B, OSM, NFIB, KRTAP19-1, RB1, EHD3, SLC11A2, TEK, TYK2, BBS2, GUCY1B1, PRKCI, SERPINF1, CROT, JPH3, FER, RFC3, GOLGA2, SRSF3, DICER1, SPTAN1, HINT2, RAB33B, ANKRD27, PSMB6, TRIM71, KLHL8, FZD5, HOXA9, DEFB129, SNX6, AURKB, CLTCL1, ANAPC4, NTSR1, ABL1, EIF2B4, SMARCE1, SRD5A3, CHD8, MMP26, RPL14, TRPV6, IL17A, KNG1, PDE6A, CCT3, DNASE1L2, ATF2, GABRR1, LRRC8D, ACBD5, LOXL2, PIKFYVE, SOS1, ERCC6L, PPP3CB, BCKDHA, RAB11FIP4, HLA-G, MCU, SEMA7A, MAP1B, ANKIB1, MYO1E, CD209, CDK5R1, PCBP2, PSME4, PSME2, TCF15, LMOD1, CCNA2, GALR2, ROR2, EIF5A, SYT1, PSMC5, DNER, E2F7, MAPK1, RAP1B, LMAN1, PRM2, RND2, PPP2R2C, PSMB7, MRPL17, WDR45, PFN2, CAV1, OSR1, MAPK3, PTPN6, KCNK1, BMF, SYNE2, FCER1G, FEZ1, PSMC4, RPL27A, SEMA3B, ABCF1, BLOC1S6, PIWIL1, CDKN1A, RBMY1E, AP2B1, USP20, AQP1, KPNA1, TLR7, C5AR2
Column: pone.0200003.s006.txt--Unnamed_130

Paper: PMC6049916 (part 47 of 145)
